Paper: PMC8607722 (part 12 of 20)
Source: Rummagene, which extracts columns of genes from supplementary tables. Genes are given as human symbols even where the study used another organism, and not in the table's order.

Column: 40246_2021_368_MOESM3_ESM.xlsx-DE-MTG-Unnamed_11
Caption: We have used single-cell RNAseq data from **3**  Additional file 3. Supplementary Tables - 4, 10, 13, 14, 17, 18, 19
Genes (2315): AACS, AAK1, AASDHPPT, AASS, ABCA1, ABCA10, ABCA5, ABCA6, ABCC5, ABCC8, ABCE1, ABCG1, ABHD13, ABHD6, ABI2, ABLIM1, ACAA2, ACACB, ACADVL, ACAP3, ACBD7, ACKR3, ACOT11, ACOT7, ACOX2, ACP1, ACP6, ACSBG1, ACSF2, ACSL4, ACSL6, ACSS1, ACSS3, ACTL6B, ACTN1, ACTN2, ACTR2, ACTR3B, ACTR6, ACVR2A, ADA, ADAM11, ADAM22, ADAM23, ADAM9, ADAMTS19, ADCY1, ADCYAP1R1, ADD3, ADGRA1, ADGRA3, ADGRG1, ADGRL2, ADGRV1, ADHFE1, ADIRF, ADORA2B, ADRA1A, AEBP1, AFAP1, AFDN, AFF3, AGAP2, AGBL4, AGFG1, AGPAT4, AGT, AGTPBP1, AHCYL1, AHCYL2, AHI1, AHNAK, AIFM3, AJAP1, AK5, AKAP11, AKAP5, AKAP6, ALDH1L1, ALDH1L2, ALDH2, ALDH7A1, ALDOA, ALDOC, ALS2, AMD1, AMER2, AMN1, AMPH, AMZ2, ANGPTL4, ANK3, ANKDD1A, ANKH, ANKMY2, ANKRD18A, ANKRD18B, ANKRD28, ANKRD30B, ANKRD36, ANKRD36B, ANKRD49, ANKRD9, ANKS1A, ANKS1B, ANO3, ANO4, ANO5, ANXA7, AOPEP, AP1G2, AP1S2, AP3B2, AP3M2, AP3S1, AP5M1, APBA2, APC, APC2, APCDD1, APLP1, APLP2, APMAP, APOE, APP, AQP4, ARAP1, ARAP2, ARF1, ARF3, ARF4, ARF5, ARFGEF2, ARFGEF3, ARGLU1, ARHGAP18, ARHGAP20, ARHGAP21, ARHGAP23, ARHGAP24, ARHGAP31, ARHGAP5, ARHGEF1, ARHGEF10, ARHGEF10L, ARHGEF26, ARHGEF3, ARHGEF4, ARHGEF40, ARHGEF6, ARHGEF7, ARID5B, ARK2C, ARL1, ARL4A, ARL4C, ARL6, ARL6IP1, ARL6IP5, ARL8B, ARMCX2, ARMCX3, ARMH1, ARPC2, ARPP19, ARPP21, ASAH1, ASAP2, ASNS, ASPH, ASRGL1, ASXL3, ATAD1, ATCAY, ATF7, ATG16L1, ATL1, ATN1, ATP10B, ATP13A2, ATP13A4, ATP1A1, ATP1A2, ATP1A3, ATP1B1, ATP1B2, ATP1B3, ATP2A2, ATP2B1, ATP2B2, ATP2B3, ATP5F1B, ATP5IF1, ATP5MC1, ATP5MC3, ATP5MG, ATP5MJ, ATP5MK, ATP5PF, ATP6AP1, ATP6AP2, ATP6V0A1, ATP6V0B, ATP6V0C, ATP6V0D1, ATP6V0E2, ATP6V1A, ATP6V1B2, ATP6V1C1, ATP6V1E1, ATP6V1F, ATP6V1G1, ATP6V1G2, ATP6V1H, ATP8A2, ATP9A, ATR, ATRNL1, ATXN1, ATXN7L3B, AXL, B3GALNT1, B3GALT2, B4GALNT1, B4GALNT4, B4GALT6, B4GAT1, BAIAP2, BASP1, BAZ2B, BBOX1, BBS2, BBS7, BCAN, BCAP29, BCAP31, BCAT1, BCAT2, BCL11A, BCL6, BDH2, BDP1, BEND6, BEST1, BEX1, BEX2, BEX3, BEX4, BEX5, BHLHE41, BICDL1, BIN1, BIVM, BLCAP, BLOC1S2, BMAL2, BMERB1, BMP2K, BMP7, BMPR1A, BMPR1B, BMPR2, BNIP3L, BPNT2, BRK1, BSN, BTBD10, BTBD8, BZW2, C11orf87, C12orf76, C16orf89, C1orf115, C1orf198, C1orf54, C2CD5, C2orf72, C2orf80, C9orf72, CA10, CA11, CABLES1, CABP1, CACHD1, CACNA1A, CACNA1B, CACNA1C, CACNA1D, CACNA1E, CACNA1G, CACNA1I, CACNA2D1, CACNA2D3, CACNB3, CACNB4, CACNG3, CACNG8, CACYBP, CADM1, CADM2, CADPS, CADPS2, CALD1, CALM1, CALM2, CALY, CAMK1D, CAMK1G, CAMK2A, CAMK2B, CAMK2D, CAMK2G, CAMK2N1, CAMK4, CAMKK1, CAMKK2, CAMKMT, CAMKV, CAMLG, CAMTA1, CAND1, CANX, CAP2, CAPN2, CARMIL1, CARNMT1, CASD1, CASP7, CASTOR1, CAT, CATSPER2, CBLN2, CBLN4, CC2D2B, CCDC136, CCDC28A, CCDC3, CCDC39, CCDC66, CCDC82, CCDC85A, CCDC88A, CCK, CCNC, CCND2, CCNI, CCNT2, CCPG1, CCSAP, CCSER1, CCT2, CCT4, CCT5, CCT8, CD200, CD47, CDC123, CDC14A, CDC14B, CDC40, CDC42, CDC42EP4, CDC7, CDH10, CDH12, CDH13, CDH18, CDH20, CDH7, CDH8, CDH9, CDK14, CDK17, CDK5, CDK5R1, CDK6, CDKL2, CDKL5, CDO1, CDS2, CECR2, CELF2, CELF4, CELF5, CELSR2, CENPC, CEP126, CEP15, CEP43, CEP85L, CERS5, CERS6, CES4A, CFAP221, CFAP298, CFAP36, CFAP69, CFAP70, CFL1, CFLAR, CGNL1, CHD3, CHD5, CHD7, CHD9, CHDH, CHGA, CHGB, CHKA, CHML, CHN1, CHN2, CHORDC1, CHRD, CHRDL1, CHRM3, CHST15, CHST7, CIRBP, CISD1, CISD2, CIT, CKB, CKMT1A, CKMT1B, CKMT2, CLCN3, CLCN4, CLDN10, CLDN12, CLDND1, CLIP3, CLMN, CLOCK, CLSTN1, CLTA, CLU, CLVS2, CLYBL, CMAS, CMYA5, CNIH1, CNKSR2, CNN3, CNNM1, CNPY2, CNR1, CNRIP1, CNTFR, CNTN1, CNTN2, CNTN3, CNTN4, CNTN5, CNTNAP1, CNTNAP2, CNTNAP4, CNTNAP5, COA6, COBL, COBLL1, COG3, COG4, COG6, COL12A1, COL16A1, COL19A1, COL24A1, COL27A1, COL4A5, COL5A2, COL5A3, COL9A2, COPA, COPG2, COPS8, CORO6, COX7A1, COX7A2L, COXFA4, CPE, CPEB1, CPLX2, CPM, CPNE4, CPNE5, CPNE9, CPQ, CPSF6, CPT1A, CRACDL, CRB1, CRBN, CREG1, CREG2, CRYAB, CRYM, CSDE1, CSGALNACT1, CSMD1, CSMD2, CSMD3, CSPG5, CSRNP3, CSRP1, CST3, CSTF3, CTNNA2, CTNNAL1, CTNND2, CTPS1, CTSB, CTSH, CTSL, CTTNBP2, CX3CL1, CXADR, CXCL14, CXXC4, CYB561, CYBRD1, CYCS, CYLD, CYP27A1, CYP2J2, CYP4X1, CYRIA, CYRIB, CYSTM1, DAAM2, DBI, DCC, DCLK1, DCLK2, DCTN1, DCX, DCXR, DDIT4, DDR1, DDX10, DDX17, DDX24, DDX51, DELE1, DGKA, DGKB, DGKE, DGKG, DGKH, DGKI, DGLUCY, DHCR24, DIO2, DIP2B, DIRAS2, DLC1, DLG1, DLG2, DLGAP1, DLGAP2, DMAC1, DNAAF11, DNAH14, DNAH6, DNAH7, DNAJA1, DNAJB14, DNAJC18, DNAJC6, DNER, DNM1, DNTTIP2, DOCK1, DOCK3, DOCK5, DOCK7, DOCK9, DOK6, DOP1A, DPF3, DPP6, DPY19L2, DPYD, DRC11, DRP2, DSCAM, DST, DSTN, DTNA, DTNB, DYNC1I1, DYNC1I2, DYNLT3, DZIP3, ECHDC2, ECPAS, EDIL3, EDNRB, EEF1D, EEIG2, EFCAB7, EFEMP1, EFEMP2, EFHD2, EFNB3, EFS, EHD3, EHMT1, EI24, EIF1, EIF1AX, EIF1B, EIF3L, EIF4A2, EIF4G2, EIF4G3, ELAPOR1, ELAVL2, ELAVL4, ELL2, ELMO1, ELMOD1, ELN, ELOC, ELOVL2, ELOVL4, EMC4, EMID1, EML6, EMX2, ENC1, ENHO, ENO2, ENOSF1, ENOX1, ENPP4, ENPP5, ENTPD1, ENTPD3, ENTPD4, ENTREP1, EPB41L1, EPB41L2, EPB41L3, EPB41L4B, EPDR1, EPHA3, EPHA4, EPHA5, EPHA7, EPHB6, EPHX2, EPHX4, EPOR, EPS8, ERBIN, ERC2, ERICH3, ERO1A, ERV3-1, ETNPPL, ETS2, EVC, EVL, EXOC6, EYA1, EZR, F3, FABP3, FADS2, FAIM2, FAM107A, FAM13B, FAM167A, FAM168B, FAM184A, FAM3C, FAM81A, FAM8A1, FANCL, FAR1, FAR2, FAS, FASTKD2, FAT1, FAXC, FAXDC2, FBLN1, FBN1, FBXL16, FBXL2, FBXL7, FBXO16, FBXO32, FBXO33, FBXO34, FBXO41, FBXW7, FCGRT, FERMT2, FGD4, FGD6, FGF12, FGF13, FGF14, FGF2, FGF9, FGFR1, FGFR2, FGFR3, FGFRL1, FHL1, FIBIN, FIP1L1, FKBP10, FKBP1B, FKBP3, FLNB, FLOT1, FLRT3, FMN1, FMN2, FMNL2, FNBP1, FNBP1L, FNIP2, FOCAD, FOXO1, FOXP1, FOXP2, FRAS1, FREM1, FRMD4A, FRMPD4, FRRS1L, FRY, FSD1, FSTL1, FSTL3, FSTL5, FTH1, FUT9, FXYD1, FXYD6, FXYD7, FYN, FYRD1, FZD3, G3BP2, GABARAPL1, GABBR1, GABBR2, GABRA1, GABRA3, GABRA4, GABRA5, GABRB1, GABRB2, GABRB3, GABRD, GABRG1, GABRG2, GABRG3, GAD1, GAD2, GALNT11, GALNT13, GALNT17, GAP43, GAREM2, GAS7, GASK1B, GATM, GCA, GDA, GDAP1, GDI1, GDPD2, GET1, GFAP, GFM1, GFM2, GFOD1, GHITM, GIT2, GJA1, GJB6, GLB1L3, GLCE, GLI2, GLI3, GLIPR1, GLIS3, GLMN, GLRB, GLS, GLS2, GLUD1, GLUL, GMFB, GNAI1, GNAL, GNAS, GNB1, GNB5, GNG2, GNG3, GNG5, GNL1, GNPDA2, GOLGA8A, GOLGA8B, GOLIM4, GOLM1, GOLT1B, GOT1, GPAM, GPC5, GPD1L, GPHN, GPLD1, GPM6A, GPR12, GPR137C, GPR155, GPR158, GPR162, GPR22, GPR37L1, GPR63, GPRASP1, GPRC5B, GPT2, GPX4, GRAMD1C, GRAMD2B, GRB10, GRIA1, GRIA2, GRIA3, GRIA4, GRIK1, GRIK2, GRIK3, GRIN2A, GRIN2B, GRIN2C, GRIN3A, GRIP1, GRIP2, GRK3, GRM1, GRM3, GRM5, GRM7, GRSF1, GSE1, GSN, GSTA4, GSTM1, GSTM2, GSTM3, GSTM5, GUCY1A1, GUCY1A2, GUCY1B1, GUK1, GULP1, H2AZ1, HACE1, HAGH, HARS1, HAUS7, HBS1L, HCFC2, HCN1, HDAC1, HDAC9, HDGFL3, HECTD2, HECW1, HECW2, HEPACAM, HEPH, HERC1, HES1, HES5, HES6, HEXB, HHATL, HHIPL1, HID1, HIF3A, HIGD1A, HINT1, HIP1R, HIVEP2, HLF, HMGB1, HMGCR, HMGN4, HNRNPA2B1, HNRNPDL, HOMER1, HOOK1, HPCAL4, HPRT1, HPSE2, HRH2, HS6ST3, HSBP1, HSD17B14, HSP90AA1, HSP90AB1, HSP90B1, HSPA12A, HSPA13, HSPA4L, HSPA8, HSPB1, HSPH1, HTR1F, HTR2A, HTRA1, ICA1, ICA1L, ICE1, ID1, ID2, ID4, IDS, IER3IP1, IFI27L2, IFITM3, IFT20, IGF1, IGFBP7, IGSF21, IGSF8, IGSF9B, IL17RB, IL17RC, IL1RAP, IL1RAPL1, IL33, INA, INPP4A, INPP5F, INPPL1, INTU, IPCEF1, IQCK, IQSEC3, IRAG1, IRAG2, ISCA1, ISCU, ITFG1, ITGA6, ITGA7, ITGAV, ITGB1BP1, ITGB4, ITGB5, ITPKB, ITPR1, ITPR2, ITSN1, JAG2, JAM3, JAZF1, JMJD1C, JMY, JPH1, KALRN, KANK1, KAT2B, KATNAL1, KATNAL2, KAZN, KCNA1, KCNA3, KCNA6, KCNAB1, KCNAB2, KCNB1, KCNC1, KCNC2, KCND2, KCNH1, KCNH3, KCNH5, KCNH7, KCNIP4, KCNJ10, KCNJ3, KCNJ6, KCNJ9, KCNK1, KCNMA1, KCNMB4, KCNN3, KCNQ2, KCNQ3, KCNQ5, KCNT1, KCNT2, KCNV1, KCTD15, KCTD16, KHDRBS2, KHDRBS3, KIAA0513, KIAA0586, KIAA0930, KIAA1217, KIAA1549, KIAA1549L, KIAA1755, KIF3A, KIF3C, KIF5C, KIFAP3, KIFBP, KITLG, KIZ, KLF15, KLHDC3, KLHL11, KLHL2, KLHL3, KLHL42, KLKB1, KMT2C, KNOP1, KPNA1, KREMEN1, KRT222, KSR2, L1CAM, LAMA1, LAMB1, LAMB2, LAMTOR3, LANCL1, LARGE1, LARP1B, LARS1, LASP1NB, LCAT, LCN12, LCNL1, LDB2, LDHA, LGALS3, LGALS8, LGI1, LGI4, LGMN, LGR4, LHX2, LIFR, LIMCH1, LIN7A, LIN7C, LINGO1, LINGO2, LIPA, LMBRD1, LMBRD2, LMO4, LMO7, LMOD1, LMTK2, LOC728392, LONRF2, LPCAT4, LPGAT1, LPIN1, LPP, LRATD1, LRFN5, LRIG1, LRP1, LRP11, LRP4, LRRC28, LRRC3B, LRRC40, LRRC4C, LRRC7, LRRC8A, LRRC8B, LRRFIP1, LRRK2, LRRTM2, LRRTM3, LRRTM4, LSAMP, LSM11, LSS, LTAP1, LUZP2, LY6E, LY6H, LZTFL1, MACF1, MACIR, MACROH2A1, MAGEH1, MAGI1, MAGI2, MAL2, MAML2, MAN1A2, MAN2A1, MAP1A, MAP1B, MAP1LC3A, MAP1LC3B, MAP2, MAP2K1, MAP2K4, MAP3K4, MAP3K5, MAP3K9, MAP4K3, MAP4K4, MAP6, MAP7, MAP7D1, MAP7D2, MAP9, MAPK9, MAPRE2, MARK1, MAST1, MAST3, MATR3, MBNL2, MCC, MCF2, MCF2L, MCTP1, MDGA2, MDH1, ME3, MED23, MEF2A, MEF2C, MEGF10, MEIKIN, MEIS2, MEIS3, MERTK, MEST, METRN, MFAP3L, MFGE8, MFN1, MFSD8, MGAT4A, MGST1, MICAL1, MICAL2, MICALL2, MICOS10, MICU1, MICU2, MICU3, MID1, MIGA1, MINDY3, MINK1, MIPOL1, MIS18BP1, MKLN1, MLC1, MLIP, MLLT11, MLXIPL, MMD, MMD2, MMP16, MMP17, MMP28, MNAT1, MNS1, MOAP1, MOG, MORF4L1, MORF4L2, MOV10, MPHOSPH8, MPPED1, MRAP2, MROH7, MRPL32, MRPL50, MRTFB, MSANTD4, MSH2, MSI2, MSRA, MST1, MSX1, MT-CO1, MT-CO2, MT1E, MT1F, MT1G, MT1M, MT1X, MT2A, MT3, MTCL1, MTCL3, MTMR10, MTMR6, MTMR7, MTSS1, MTSS2, MTURN, MTUS1, MTUS2, MTX2, MXD4, MXRA7, MYBPC1, MYCBP2, MYH10, MYL12B, MYLK, MYO10, MYO15B, MYO16, MYO1B, MYO5A, MYO5C, MYO6, MYOM1, MYORG, MYRIP, MYSM1, MYT1L, MZT1, N4BP2, N4BP2L1, NAA20, NAALAD2, NAB1, NACC2, NADK2, NAE1, NAGPA, NALCN, NALF1, NAP1L1, NAP1L2, NAP1L3, NAP1L5, NAPB, NAPG, NARS1, NASP, NAV2, NBEA, NBPF14, NBPF19, NBPF26, NCALD, NCAM2, NCAN, NCDN, NCEH1, NCKAP5, NCOA7, NCR3LG1, NDFIP1, NDFIP2, NDN, NDRG2, NDRG3, NDST3, NDUFA1, NDUFA10, NDUFA5, NDUFAF7, NDUFB8, NEBL, NECAB1, NECAB2, NECAP1, NEDD4L, NEDD8, NEFL, NEFM, NEGR1, NEK1, NEK10, NELL1, NELL2, NETO1, NETO2, NEUROD6, NEXMIF, NFASC, NFATC4, NFE2L2, NFIA, NGEF, NGRN, NHERF1, NHSL1, NIN, NINL, NIPAL2, NIPAL3, NIPSNAP3A, NIPSNAP3B, NISCH, NIT2, NKAIN2, NKAIN3, NKAIN4, NKRF, NKX2-2, NLGN1, NLGN4X, NLK, NMNAT2, NNAT, NOP58, NOS1AP, NOTCH1, NOTCH2, NPAS3, NPL, NPM2, NPTN, NPTX1, NPTX2, NPTXR, NPY1R, NR2E1, NR3C1, NRBP2, NRCAM, NREP, NRIP3, NRSN1, NRXN3, NSD3, NSF, NSG1, NSG2, NSMF, NTM, NTN4, NTNG1, NTRK2, NTSR2, NUAK1, NUP133, NWD1, NWD2, NXPH1, NYAP2, OAF, OAZ1, OCIAD1, OCIAD2, ODF2L, OGFRL1, OLA1, OLFM1, OLFM3, OPCML, OPHN1, OPRM1, OPTN, ORC5, OSBPL11, OSBPL8, OTOGL, OTX1, OXCT1, OXR1, PACSIN1, PADI2, PAFAH1B1, PAIP2, PAK1, PAK3, PAK5, PALLD, PALM2AKAP2, PAM, PAMR1, PAPLN, PAPSS2, PAQR3, PAQR6, PAQR8, PARD3, PARD3B, PARM1, PARP2, PARP8, PAX6, PBXIP1, PCDH11X, PCDH17, PCDH20, PCDH7, PCDH8, PCLO, PCMT1, PCNP, PCNT, PCP4, PCSK1, PCSK1N, PCSK2, PCSK5, PDE10A, PDE1A, PDE1B, PDE1C, PDE2A, PDE7A, PDE8B, PDE9A, PDGFRB, PDHB, PDIA2, PDK3, PDK4, PDLIM5, PDP1, PDS5A, PDS5B, PDXP, PDZD2, PEBP1, PEG3, PER3, PEX3, PEX5L, PFKFB3, PFKP, PFN2, PGAP4, PGCKA1, PGGHG, PGK1, PGM2L1, PGM3, PGRMC1, PHACTR1, PHACTR3, PHF21B, PHGDH, PHKA1, PHKG1, PHLDB1, PHLDB2, PHLPP1, PHLPP2, PHTF1, PHTF2, PHYHD1, PHYHIP, PI4KA, PIANP, PIAS2, PIEZO1, PIGK, PIK3C2A, PIK3R1, PIN1, PIP4K2C, PIP5K1B, PITHD1, PITPNC1, PJA2, PKD1, PKIA, PKP4, PLA2G5, PLCB1, PLCB4, PLCG1, PLCXD3, PLD2, PLD3, PLEKHA1, PLEKHA5, PLEKHA7, PLEKHB1, PLEKHB2, PLEKHG1, PLEKHM3, PLEKHO2, PLIN5, PLK2, PLPP3, PLPPR4, PLPPR5, PLSCR4, PLTP, PLXDC1, PLXNA4, PLXNB1, PLXNB3, PLXNC1, PMP2, PMP22, PNISR, PNMA1, PNMA2, PNMA3, PNMA8A, PNPLA7, POFUT3, POLR2K, POMP, PON2, POU2AF3, POU2F1, POU3F2, PPA1, PPARA, PPARGC1B, PPFIA1, PPFIA2, PPFIA4, PPFIBP1, PPIA, PPIG, PPIP5K1, PPM1E, PPM1H, PPM1L, PPME1, PPP1R16B, PPP1R1B, PPP1R2, PPP1R21, PPP1R3C, PPP2CA, PPP2R1B, PPP2R5E, PPP3CA, PPP3CB, PPT1, PRDM16, PRDM2, PRDX3, PRDX6, PREPL, PREX1, PREX2, PRICKLE1, PRKAA2, PRKACB, PRKAR1A, PRKAR1B, PRKAR2B, PRKCA, PRKCB, PRKCE, PRKCG, PRKCI, PRMT8, PRNP, PRODH, PROX1, PRPF39, PRUNE2, PSAT1, PSD2, PSIP1, PSMB4, PSPC1, PTAR1, PTCHD4, PTER, PTGDS, PTK2B, PTN, PTP4A2, PTPN11, PTPN3, PTPN5, PTPRB, PTPRD, PTPRE, PTPRK, PTPRN, PTPRN2, PTPRO, PTPRR, PTPRT, PTPRZ1, PTTG1IP, PUM2, PUM3, PXDN, PXK, PYGM, PYROXD2, QDPR, QKI, R3HDM1, R3HDM2, RAB11A, RAB15, RAB26, RAB27B, RAB2A, RAB31, RAB34, RAB3B, RAB3C, RAB3IP, RAB6B, RAB7A, RAB9B, RAC1, RALYL, RAMP1, RAN, RANBP17, RANBP2, RANBP3L, RAP1GAP, RAP1GAP2, RAP2A, RAPGEF2, RAPGEF3, RAPGEF4, RAPGEF5, RAPGEF6, RASA2, RASAL1, RASAL2, RASGEF1A, RASGRF1, RASGRF2, RASGRP1, RASSF4, RBFOX1, RBFOX2, RBFOX3, RBM24, RBM28, RBM48, RBMX, RBX1, RCAN2, REEP1, REEP5, RELCH, RELL1, REPS2, REST, RETREG1, RFTN1, RFTN2, RFX2, RFX4, RGCC, RGL2, RGMB, RGS2, RGS20, RGS4, RGS6, RGS7, RGS7BP, RGS9, RHBDD2, RHOB, RHOBTB1, RHOBTB3, RHOJ, RIGI, RIMBP2, RIMKLB, RIMS1, RIMS2, RIMS3, RIN2, RIPOR1, RLBP1, RLF, RNF11, RNF112, RNF144A, RNF145, RNF150, RNF175, RNF180, RNF182, RNF213, RNF43, RNF7, RNFT1, RNPC3, RNPS1, ROBO1, ROBO2, ROBO3, ROCK2, RORA, RPGRIP1L, RPH3A, RPL14, RPL15, RPL21, RPL24, RPL26, RPL3, RPL31, RPL34, RPL35A, RPL36, RPL38, RPL4, RPL7, RPL7A, RPL9, RPLP1, RPRD1A, RPS14, RPS18, RPS19, RPS27A, RPS3, RPS4X, RPS6, RPS6KA3, RPS6KA6, RPS6KC1, RPS6KL1, RPS8, RPSA, RSL24D1, RTF1, RTN1, RTN3, RTN4, RUFY2, RUNDC3A, RUNDC3B, RUNX1T1, RUSC1, RXFP1, RYBP, RYR2, RYR3, S100A13, S100A16, S100B, S1PR1, SAFB2, SAMD12, SAMD9L, SANBR, SARAF, SASH1, SAT1, SATB1, SATB2, SBF2, SCAI, SCAMP1, SCAMP5, SCARA3, SCFD1, SCG2, SCG5, SCML1, SCN1A, SCN2A, SCN2B, SCN3A, SCN3B, SCN8A, SCN9A, SCOC, SCRG1, SDC4, SEC14L5, SEC24D, SEC62, SELENBP1, SELENOH, SELENOI, SELENOT, SELENOW, SEMA3B, SEMA5B, SERF2, SERGEF, SERINC1, SERINC3, SERPINE2, SERPINF1, SERPINI1, SETBP1, SEZ6L, SEZ6L2, SFMBT2, SFXN5, SGK1, SGSM1, SGTB, SH2D5, SH3BGRL2, SH3BP2, SH3GL2, SH3GL3, SH3KBP1, SH3PXD2A, SH3PXD2B, SHANK2, SHANK3, SHC3, SHISA7, SHISA9, SHROOM1, SHTN1, SIDT1, SIGIRR, SIPA1L1, SIPA1L2, SKAP2, SKIC3, SKP1, SLC12A2, SLC12A5, SLC13A5, SLC14A1, SLC15A2, SLC16A14, SLC16A7, SLC16A9, SLC17A7, SLC18B1, SLC1A1, SLC1A2, SLC1A3, SLC22A17, SLC24A2, SLC25A14, SLC25A18, SLC25A29, SLC25A33, SLC25A4, SLC25A48, SLC26A4, SLC27A1, SLC29A1, SLC2A13, SLC2A3, SLC30A3, SLC35A1, SLC35F3, SLC37A3, SLC38A1, SLC38A11, SLC38A3, SLC39A10, SLC39A12, SLC3A2, SLC44A1, SLC44A5, SLC4A10, SLC4A4, SLC4A7, SLC4A8, SLC60A1, SLC6A1, SLC6A11, SLC6A15, SLC6A17, SLC6A7, SLC7A11, SLC7A14, SLC8A1, SLC8A2, SLC9A6, SLC9B2, SLCO1C1, SLCO3A1, SLF1, SLIT1, SLIT2, SLITRK1, SLITRK2, SLITRK4, SLU7, SMAP2, SMARCA1, SMARCA5, SMCHD1, SMIM13, SMIM17, SMIM43, SMO, SMOX, SMTN, SMYD2, SNAP25, SNAP91, SNCA, SNCB, SNORC, SNRNP27, SNTA1, SNTG1, SNU13, SNX10, SNX2, SNX21, SNX3, SOD1, SOHLH1, SON, SORBS1, SORBS2, SORBS3, SORCS1, SORCS2, SORCS3, SOX13, SOX2, SOX5, SOX6, SOX9, SP110, SPAG9, SPARCL1, SPATA6, SPATS2, SPCS1, SPEF2, SPHKAP, SPIN3, SPINT2, SPOCK1, SPOCK3, SPON1, SPPL3, SPRY1, SPRY2, SPTBN1, SPTBN4, SRCIN1, SREBF1, SRGAP1, SRGAP2, SRPK1, SRPK2, SRRM2, SRRM3, SRRM4, SRSF11, SRSF7, SSR1, SSTR2, SSX2IP, ST3GAL6, ST6GAL2, ST6GALNAC5, ST8SIA1, ST8SIA3, STAMBPL1, STARD4, STAT4, STAU2, STEAP2, STK17B, STK33, STK39, STMN1, STMN2, STMN3, STMN4, STOM, STON2, STOX1, STOX2, STRAP, STRBP, STT3B, STX1A, STX3, STXBP1, STXBP5L, SUB1, SUCLA2, SULT4A1, SUMO1, SUMO2, SUPT16H, SUPT3H, SUSD4, SV2A, SV2B, SVOP, SYBU, SYCE1, SYCP3, SYN1, SYN2, SYN3, SYNE1, SYNGR1, SYNGR3, SYNJ1, SYNJ2, SYNPO2, SYNPR, SYP, SYT1, SYT13, SYT14, SYT16, SYT4, SYT5, SYT7, SYTL2, SYTL4, TAB1, TAF1D, TAFA1, TAFA2, TAGLN3, TANC2, TARBP1, TASP1, TBC1D24, TBC1D30, TBC1D9, TBL1X, TBPL1, TCEAL2, TCEAL5, TCEAL7, TCERG1, TCF7L2, TENM1, TENM2, TENM3, TERF2IP, TESK2, TESPA1, TET1, TGFBR3, THOC7, THRB, THSD1, THY1, TIMM17A, TIMP2, TIMP3, TIPRL, TJP1, TJP2, TLE1, TLE2, TLR4, TM2D3, TM6SF1, TM7SF3, TMED2, TMEFF2, TMEM106B, TMEM130, TMEM144, TMEM14A, TMEM151B, TMEM160, TMEM165, TMEM178A, TMEM178B, TMEM181, TMEM184B, TMEM230, TMEM35A, TMEM47, TMEM59L, TMEM63A, TMEM67, TMEM70, TMPRSS5, TMSB10, TMSB4X, TMT1A, TMTC3, TMX3, TMX4, TNFRSF25, TNIK, TNNT2, TNPO1, TNS2, TNS3, TOB2, TOM1L2, TOMM20, TOP2B, TOP6BL, TP53BP2, TPCN1, TPD52, TPD52L1, TPGS2, TPM3, TPM4, TPPP, TPST1, TPT1, TRAK1, TRANK1, TRB, TRHDE, TRIB1, TRIB2, TRIL, TRIM23, TRIM36, TRIM37, TRIM44, TRIM47, TRIM8, TRIM9, TRIP6, TRMT11, TRMT9B, TRPC1, TRPM2, TRPM3, TRPS1, TRPT1, TRPV1, TRPV3, TSC22D1, TSC22D4, TSHZ2, TSN, TSPAN13, TSPAN3, TSPAN5, TSPAN7, TSPOAP1, TSPYL1, TSPYL2, TTC21B, TTC3, TTC38, TTC9B, TTLL4, TTLL7, TTPA, TTYH1, TTYH2, TUBA1A, TUBA1B, TUBA4A, TUBB, TUBB2A, TUBB2B, TUBB4A, TUBE1, TULP3, TUSC3, TUT4, TXLNG, TXN, TXNDC16, TYRO3, UACA, UBA7, UBE2B, UBE2D3, UBE2E2, UBE2E3, UBE2N, UBE2QL1, UBE2T, UBE2V2, UBE3A, UBR3, UBR4, UBXN2B, UCHL1, UCHL5, UHRF2, UNC13A, UNC13B, UNC13C, UNC5A, UNC5D, UNC79, UNC80, UPP1, UQCRH, USP11, USP22, USP25, USP28, USP3, USP31, USP33, USP48, VAMP2, VAPA, VAV3, VCF1, VDAC1, VEGFA, VEGFB, VGF, VIM, VIPR1, VLDLR, VMA21, VMP1, VPS13A, VPS35, VPS41, VRK1, VSIR, VSNL1, VSTM2A, VSTM2B, VWA5B2, VWC2L, WASF1, WASF2, WASF3, WDR19, WDR54, WDR7, WFS1, WIF1, WLS, WNK1, WNT10B, WSB2, WSCD2, WWC2, WWOX, XAF1, XKR4, XKR6, XRN2, YAP1, YIPF5, YPEL3, YPEL5, YTHDC2, YWHAB, YWHAG, YWHAH, YWHAQ, YWHAZ, ZBBX, ZBTB20, ZBTB38, ZBTB44, ZC3H13, ZDBF2, ZDHHC23, ZEB2, ZFAND1, ZFC3H1, ZFHX4, ZFP36L1, ZFP36L2, ZFR2, ZFYVE21, ZHX2, ZHX3, ZMAT1, ZMAT4, ZNF138, ZNF189, ZNF25, ZNF33B, ZNF365, ZNF382, ZNF385B, ZNF385D, ZNF395, ZNF449, ZNF483, ZNF516, ZNF519, ZNF536, ZNF540, ZNF621, ZNF680, ZNF706, ZNF710, ZNF711, ZNF804A, ZNRF3, ZXDC, ZYG11B, ZYX

Column: 40246_2021_368_MOESM3_ESM.xlsx-DE-MTG-Unnamed_12
Caption: We have used single-cell RNAseq data from **3**  Additional file 3. Supplementary Tables - 4, 10, 13, 14, 17, 18, 19
Genes (838): AACS, AADAT, AASS, ABCA10, ABCA5, ABCA9, ABCB6, ABCC9, ABHD3, ABLIM1, ABLIM3, ABTB3, ACO1, ACSL3, ACTN1, ADAM11, ADAM12, ADAMTS12, ADAMTS19, ADAMTS3, ADAMTSL3, ADARB2, ADCY1, ADCY2, ADCYAP1R1, ADGRB2, ADGRL2, ADGRL3, ADH5, AFDN, AFF1, AJAP1, AK5, AKAP5, AKAP6, AKAP7, ALCAM, ALDH3A2, ANK3, ANKRD18A, ANKRD27, ANKRD28, ANKRD33B, ANO3, AP1S2, APOD, APOL2, AQP4, ARAP2, ARFGEF3, ARHGAP26, ARHGAP29, ARHGAP5, ARHGEF10L, ARHGEF7, ARID5B, ARL4A, ARNT2, ARPP19, ART3, ASAH1, ASAP2, ASNS, ASPM, ASRGL1, ASTN1, ATP13A2, ATP1A2, ATP2B4, ATP2C2, ATP5F1A, ATP6V0E2, ATP6V1G2, ATRNL1, ATXN7L2, B2M, B3GAT1, B4GAT1, BACE1, BACH2, BAIAP2, BAIAP3, BAZ2B, BBS7, BBX, BCL11A, BCL11B, BCO2, BIRC3, BMAL2, BMP2K, BMPER, BRINP2, BRINP3, BSN, BTBD3, BTBD8, BTG1, C11orf87, C14orf132, C2CD5, CACNA1E, CACNA1G, CACNA2D3, CACNB2, CADPS2, CALB1, CALCRL, CALD1, CAMK1D, CAMK1G, CAMK2A, CAMK2D, CAMK2N1, CAMK4, CAP2, CAPN7, CAPRIN2, CAPS2, CBLN2, CBLN4, CCDC102B, CCDC144A, CCDC186, CCDC80, CCDC88A, CCK, CCND2, CCSAP, CD200, CD200R1, CD200R1L, CD36, CD53, CD55, CD63, CDH11, CDH12, CDH13, CDH2, CDH6, CDH7, CDH8, CDIN1, CDK10, CDK5RAP3, CEP15, CEP164, CES3, CFAP298, CFAP90, CFLAR, CHD1L, CHGA, CHKA, CHML, CHN2, CHRD, CHRM2, CHRM3, CIART, CIT, CLK4, CMAS, CNR1, CNTN3, CNTN4, CNTN5, CNTNAP4, CNTNAP5, COBL, COBLL1, COL11A1, COL12A1, COL16A1, COL19A1, COL21A1, COL23A1, COL24A1, COL4A1, COL5A2, COL5A3, COL6A1, COL7A1, COL9A1, CORO1C, CORO2B, CORO6, CPE, CPLX2, CPNE4, CPNE5, CPNE7, CPNE8, CPNE9, CREG2, CRH, CRHR2, CRYM, CSAD, CST3, CTNNAL1, CTNND2, CUX1, CUX2, CXCL14, CXXC4, DAB2, DACH2, DCAF6, DCLK1, DDAH1, DGKA, DGKI, DIP2A, DIP2B, DIRAS2, DLC1, DLG1, DLG5, DNAH7, DNER, DOCK10, DOCK4, DOCK9, DOK6, DPP10, DPY19L1, DPY19L3, DPYD, DSEL, DYRK2, EFHD2, EFR3A, EIF1B, ELAVL2, ELAVL4, ELL2, ELMO1, ELMO2, ELP1, EML6, ENC1, ENKUR, ENTPD3, EPB41, EPB41L3, EPB41L4B, EPCAM, EPHA3, EPHA7, EPHB6, EPS15, EPS8L2, ERBB4, ERC1, ERC2, ESAM, ETV1, ETV5, EVL, EXOG, EYA3, FABP6, FABP7, FAM135B, FAM13A, FAM171B, FAM81A, FAM89A, FARP1, FASTKD1, FAT1, FAT3, FBXO34, FEZF2, FGFR1, FGFR1OP2, FGFR2, FLRT2, FLVCR1, FMN1, FMNL2, FOXP2, FRAS1, FRMD6, FRY, FSD1, FTH1, FYB2, GAB1, GABRA2, GABRA3, GABRA4, GABRG1, GAD1, GAD2, GALNT1, GALNT12, GALNT13, GALNT18, GAREM1, GARNL3, GAS6, GASK1B, GATM, GCH1, GCSAM, GDPD2, GFOD1, GFPT2, GHR, GLCCI1, GLCE, GLIPR1, GNAL, GNG2, GOLGA7B, GOLIM4, GPM6B, GPR158, GPR22, GPR63, GPRIN3, GRB14, GRIA1, GRIA2, GRIA3, GRIA4, GRIK2, GRIN3A, GRIP1, GRIP2, GRK3, GRM1, GRM3, GRM4, GRM7, GRM8, GSAP, GSE1, GSTA4, GUCY1A1, GULP1, GYG1, HERC1, HES6, HHATL, HIVEP1, HIVEP2, HLF, HLTF, HMGCLL1, HMGN1, HMGN3, HOOK2, HOPX, HRH2, HS3ST4, HTR1F, HTR2A, HTR2C, HTRA1, ICA1L, ID2, IDS, IGF1, IGSF21, IL11RA, IL1RAPL2, INPP5F, IRAG2, IRS2, ITFG1, ITGA8, ITGB8, ITM2C, ITPR1, ITPR2, JADE1, KALRN, KANK4, KATNAL2, KCNA1, KCNA3, KCNB1, KCNC1, KCNC2, KCND2, KCNIP1, KCNIP2, KCNIP4, KCNMB2, KCNN3, KCNQ5, KCNT2, KCNV1, KCTD1, KCTD16, KCTD8, KHDRBS2, KIAA0319, KIAA1217, KIAA1549L, KIAA1671, KITLG, KLHL3, KLHL5, L3MBTL3, LAMB1, LAMP5, LARGE1, LCORL, LDB2, LDHA, LDLRAD4, LETM2, LGI4, LHFPL2, LHFPL3, LHFPL6, LIMCH1, LMO4, LMO7, LONRF2, LRP1B, LRRC2, LRRC3B, LRRC4C, LRRC8B, LRRK2, LRRTM2, LRRTM3, LRRTM4, LSS, LUZP2, LYST, MACIR, MAF, MAN1C1, MAP1B, MAP3K5, MAPK10, MARK1, MAST4, MCTP1, MDGA2, MEF2A, MEF2C, MEIS2, MEIS3, MGAT4C, MGAT5B, MGLL, MICAL3, MICU1, MIS18BP1, MLLT3, MPP7, MRTFB, MSMO1, MT-CO3, MT-CYB, MT-ND2, MTCH1, MTCL1, MYBPHL, MYCBP2, MYH3, MYH9, MYLIP, MYO16, MYO1B, MYRIP, NAALAD2, NAPEPLD, NCALD, NCAM2, NCK2, NDFIP1, NECAB1, NECTIN3, NEK11, NETO1, NFE2L2, NFIA, NFIB, NGEF, NGLY1, NIPSNAP3B, NKAIN2, NLGN1, NLK, NPAS3, NPTN, NPTX2, NPY1R, NR2F1, NR3C1, NR4A3, NRSN1, NRXN3, NSG1, NTNG1, NTRK3, NUP160, NWD2, NXPH1, NXPH2, NYAP2, OLFM1, OLFM3, ONECUT2, OPHN1, OPRM1, OPTN, OR14I1, OSBPL3, OSBPL6, OSBPL9, OTOGL, OXR1, P2RX7, PAK1, PAK5, PAPSS2, PARM1, PCDH11Y, PCDH17, PCDH8, PCP4, PCSK1, PDCD5, PDE1A, PDE1C, PDE2A, PDE4D, PDE7B, PDE9A, PDLIM1, PDP1, PDZD2, PEA15, PFKP, PGAP1, PGBD1, PGM2L1, PHF20L1, PHKB, PHLDB2, PIK3R1, PIP5K1B, PITPNC1, PIWIL1, PKD2L1, PKNOX1, PKP4, PLAGL1, PLCB4, PLCXD3, PLD3, PLEKHA5, PLEKHH2, PLK2, PLS1, PLXDC2, PLXNA2, PLXNA4, PLXNB1, PLXNC1, PNOC, POU6F2, PPARGC1A, PPFIA2, PPFIA4, PPM1K, PPME1, PPP2R5B, PPP3CA, PPP4R4, PRDM2, PREX2, PRICKLE1, PRKAR2A, PRKCE, PRKD1, PRMT2, PROX1, PRR16, PSMA6, PTER, PTGDS, PTGER3, PTGR3, PTK2B, PTPN13, PTPN3, PTPRB, PTPRD, PTPRK, PTPRN2, PTPRO, PTPRR, PTPRZ1, PUS7L, PXDN, QKI, QRFPR, R3HDM1, RAB15, RAB26, RAB3B, RAB3C, RAB40B, RALGPS2, RANBP17, RAP1GAP, RAPGEF2, RAPGEF5, RAPGEF6, RASGRF2, RASSF7, RBM24, RCAN2, REEP3, RELN, RFPL2, RGS6, RGS7, RGS9, RHOBTB3, RIMBP2, RIMS3, RIPOR2, RMP64, RNF144A, ROBO1, ROBO2, ROBO3, RORB, RSAD2, RTTN, RUFY2, RXFP1, RYR2, RYR3, S100PBP, SAMD3, SAMD5, SANBR, SATB1, SCG2, SCG3, SCHIP1, SCN3B, SCN9A, SCPEP1, SEC14L1, SEC14L2, SEL1L3, SEMA3E, SEMA5B, SEMA6D, SERPINE2, SERPINF1, SESN3, SEZ6, SFMBT2, SGK1, SH3BGRL, SH3GL3, SHISA9, SHTN1, SIDT1, SIPA1L1, SLC12A2, SLC24A2, SLC24A4, SLC25A4, SLC26A11, SLC2A13, SLC2A3, SLC30A3, SLC38A11, SLC39A10, SLC44A1, SLC4A4, SLC4A8, SLC5A8, SLC6A1, SLIT2, SLITRK2, SMAD3, SMAD5, SMAP1, SMARCD3, SMIM43, SNCA, SNTB2, SNTG1, SNX25, SOBP, SOHLH1, SORBS1, SORCS1, SORCS2, SORCS3, SORL1, SOX4, SOX6, SPARCL1, SPATS2L, SPOCK1, SPOCK3, SPON1, SRCIN1, SRGAP3, SSBP2, SSTR2, SSX2IP, ST3GAL6, ST6GAL2, ST8SIA1, ST8SIA3, STAMBPL1, STARD13, STARD4, STAT4, STRBP, STXBP4, STXBP5, STXBP5L, STXBP6, SULF2, SVEP1, SYCP2, SYN3, SYT16, SYT17, SYT4, SYTL2, TAFA1, TAFA2, TBC1D1, TCF4, TCF7L2, TEAD1, TENM3, TESPA1, TEX2, THEM4, THEMIS2, THSD7A, THY1, TIAM1, TIMP3, TLE2, TLE4, TLK1, TLL1, TLN2, TM6SF1, TM7SF3, TMEM131, TMEM132B, TMEM14A, TMEM181, TMEM200A, TMEM232, TMEM44, TMEM47, TMSB10, TMTC4, TNFRSF25, TNNT2, TOX, TP53I11, TPD52L1, TPT1, TRAF5, TRB, TRDMT1, TRHDE, TRIB2, TRIM22, TRIM36, TRMT9B, TRPM2, TSC22D1, TSHZ2, TSHZ3, TSPAN12, TSPOAP1, TSTD1, TUBA1B, TUBB, TUBB3, UBASH3B, UBE2E3, UGP2, UNC13B, UNC13C, UNC5C, USP6NL, UST, UTRN, VASH2, VCL, VIPR1, VPS8, VSTM2A, VSTM2B, VWA2, VWA5A, VWC2L, WDR19, WDR47, WDR91, WFDC1, XKR6, XPOT, ZBBX, ZDHHC14, ZDHHC21, ZEB2, ZMAT1, ZMAT4, ZMYND8, ZNF365, ZNF385B, ZNF385D, ZNF441, ZNF536, ZNF608, ZNF680, ZNF704, ZNF804A, ZRANB2

Column: 40246_2021_368_MOESM3_ESM.xlsx-DE-MTG-Unnamed_13
Caption: We have used single-cell RNAseq data from **3**  Additional file 3. Supplementary Tables - 4, 10, 13, 14, 17, 18, 19
Genes (602): ABCC3, ABCC8, ABTB3, ACADVL, ACO1, ACTB, ACTN1, ADAMTS19, ADARB2, ADCYAP1R1, ADRA1A, AHI1, AK5, AKAP13, AKAP8L, ALDH1A1, ALDOC, ANKMY2, ANKRD13A, ANKRD30B, ANKRD36B, ANKRD44, ANKS1A, ANXA1, ANXA5, AP1G2, APEX1, ARAP2, ARC, ARHGAP18, ARHGAP20, ARHGAP29, ARHGEF4, ARL4C, ARL6IP1, ARL6IP5, ARMC2, ARMCX3, ARMH4, ARNT2, ARPC2, ARPP19, ARPP21, ASPH, ATP10A, ATP1A1, ATP1B1, ATP1B2, ATP6AP2, ATP6V0C, ATP6V1H, ATP8B1, B3GLCT, B4GALT6, B4GAT1, BAIAP2, BDNF, BDP1, BEX1, BHLHE40, BMAL2, BMERB1, BPNT2, CA10, CA11, CA2, CAB39L, CACHD1, CACNA1A, CACNA1C, CACNA1E, CACNA1G, CADM1, CADM2, CADPS, CADPS2, CAMK2G, CAMKK1, CAMKK2, CAMTA1, CBLN4, CCDC50, CCDC88A, CCNL2, CDC37, CDC40, CDH12, CDH13, CDH18, CDH7, CDH8, CDH9, CDK10, CDK17, CDKL2, CDS1, CELF2, CELF4, CENPT, CEP162, CEP43, CEP70, CES4A, CHKA, CHMP1B, CIART, CKMT1B, CLCN4, CLSTN2, CLU, CNR1, CNTN6, COG1, COL11A1, COL16A1, COL5A2, COMMD2, COMMD7, CPLX2, CPNE4, CPNE5, CPNE6, CPNE8, CRIP2, CRTAC1, CSGALNACT1, CSMD1, CTNNAL1, CUX1, CXCL14, CXXC4, CYRIA, DCLK2, DCSTAMP, DDHD2, DDX17, DDX5, DGKH, DGKI, DGKZ, DIRAS2, DLG2, DNAJC7, DNER, DOC2A, DOCK10, DOP1A, DPP10, DPP6, DPYD, DUSP1, DUSP6, DYNC2I1, DYNLL1, ECE2, EEF1A1, EEIG2, EFR3B, EGR1, ELAVL4, ENAH, ENTPD3, EPB41, EPB41L3, ERBB4, ERC2, EXOSC9, FADS3, FAIM2, FAM135B, FAM184A, FAM234B, FAM3C, FAP, FBXW8, FGF12, FGF9, FGFR2, FHL1, FHL2, FMNL2, FOS, FOSB, FOXP1, FRAS1, FXYD6, GABBR2, GABRA1, GABRA5, GABRB2, GABRG1, GABRG2, GAD1, GAD2, GADD45B, GADD45G, GALNT13, GALNT14, GAP43, GAS2L3, GASK1B, GBE1, GDA, GFRA1, GLIPR1, GNAO1, GNB4, GNG2, GNPTAB, GPATCH2, GPD2, GPR12, GPR155, GPR158, GPR63, GRAMD2B, GRHL1, GRIA1, GRIA2, GRIA3, GRIK1, GRIN2A, GRIP1, GRIP2, GRM1, GRM2, GRM3, GSAP, GSG1L, GUK1, GULP1, GUSB, HABP4, HGSNAT, HINT1, HMGCR, HSPA12A, HSPA13, HSPA1A, HTRA1, HYCC1, ICA1, ICA1L, ID2, IGF1, IL1RAP, IL6ST, INPP5F, ITGA11, ITGB1BP1, ITGB8, ITM2B, JAKMIP1, JAKMIP2, JUN, JUNB, KALRN, KANSL3, KCNA1, KCNA2, KCNAB3, KCNH3, KCNIP2, KCNIP4, KCNJ3, KCNJ6, KCTD16, KIAA0930, KIAA1217, KIT, KITLG, KLF12, KLF6, KLHL2, KLHL5, LAMP5, LGI4, LINGO2, LMBRD1, LMO3, LMO4, LNPEP, LONRF2, LRRTM2, LUC7L, MAF, MAGI1, MAGI3, MAMDC2, MAP2K1, MAP4K3, MAP6, MAST3, MAST4, MBOAT2, MBP, MCTP2, MED27, MEF2A, MEIS3, METTL3, MGAT5, MICAL2, MINDY2, MLIP, MMP16, MMP17, MMS19, MNAT1, MOXD1, MPP7, MT-CO2, MT-CO3, MT-ND1, MT-ND2, MT-ND4, MTBP, MTF2, MTUS1, MYH10, MYOM2, NACA, NAP1L2, NAP1L5, NBEA, NCALD, NDN, NEBL, NECAB1, NEGR1, NFIB, NFRKB, NIN, NOS1AP, NOVA1, NPAS4, NPR2, NPTX1, NPY1R, NR4A1, NR4A2, NRSN1, NSG2, NTM, NTN4, NTNG1, NTNG2, NTRK2, NUMB, NWD2, NXPH1, NXPH2, NYAP2, OGA, OGT, OLFML2B, OPRK1, OPTN, PABPC1, PAM, PARM1, PASK, PBX1, PCDH7, PCDH8, PCDH9, PDE1A, PDE1C, PDE2A, PDE4D, PDE7A, PDE7B, PDLIM5, PDZRN3, PEG3, PELI1, PGAP4, PGM2L1, PGRMC1, PHTF2, PI4KA, PIP5K1B, PITPNC1, PLA2G4A, PLCXD3, PLEKHA5, PLK2, PLXNB2, PNMA2, PNMA8A, PNOC, POSTN, PPFIBP1, PPP1R12B, PPP1R15A, PPP1R1A, PPP1R7, PREB, PREPL, PREX2, PRKACB, PRKCA, PRKCZ, PRNP, PROX1, PRSS3, PSMC3, PTBP3, PTCHD4, PTGER3, PTGS2, PTPRK, PXYLP1, QTRT1, RAB15, RAB26, RAB3B, RAB40B, RABGAP1, RALYL, RAP1GAP, RAPGEFL1, RASA2, RASAL1, RASGRP1, RASL10A, RASSF4, RBM5, RGS11, RGS12, RGS4, RGS7, RHOT2, RIMBP2, RIMS2, RIMS3, RIT2, RPH3A, RPL12, RPL19, RPL23, RPL3, RPL37, RPL4, RPL5, RPS20, RPS3, RPS6, RTN3, RTN4, RTN4RL2, RXFP1, RYK, S100A10, SARAF, SATB1, SATB2, SCG3, SCG5, SCHIP1, SCN1A, SCN2B, SCPEP1, SCRG1, SEC14L5, SEL1L3, SEMA6A, SEMA6D, SERINC1, SERPINI1, SETBP1, SFMBT2, SGSM2, SGSM3, SH3BGRL3, SH3GL2, SH3GL3, SIPA1L1, SLC12A8, SLC16A7, SLC1A2, SLC20A1, SLC24A3, SLC24A4, SLC26A4, SLC2A3, SLC4A4, SLC5A3, SLC6A1, SLC75A1, SLC9A7, SLCO2A1, SLIT1, SLIT2, SLITRK4, SMAP1, SMARCA1, SMIM43, SMYD1, SOCS2, SON, SORBS1, SORBS2, SORL1, SOX5, SOX6, SPATS2L, SPEF2, SPHKAP, SPOCK1, SPOCK2, SPRY2, SRGAP3, SSTR2, ST6GALNAC5, ST8SIA1, STARD4, STK32C, STK38L, STT3B, STX1A, STX2, STXBP5, STXBP6, SUSD4, SWAP70, SYBU, SYNE1, SYNGR1, SYNJ2, SYNPR, SYT11, SYT7, SYTL5, TAGLN3, TAMALIN, TANC2, TAOK3, TARBP1, TASP1, TBCD, TBR1, TENM3, TENM4, TESC, TEX2, THEMIS, THSD7A, THTPA, TIAM1, TIMP2, TMEM106B, TMEM175, TMEM35A, TMSB10, TOMM7, TPD52, TPD52L1, TPMT, TPT1, TRIM9, TRMT9B, TRPC5, TRPM3, TSC1, TSPAN7, TTLL7, TTN, TUBA4A, UBC, UBR7, UCHL1, ULK3, UNC13B, UNC13C, UNC5C, UQCRH, UROS, USP33, USP43, VCF1, VPS13D, VSNL1, VSTM2A, VSTM2B, VTI1B, VWA3A, VWA5B2, WASF1, WASHC5, WLS, WSB1, YWHAG, ZDHHC23, ZMAT4, ZNF449, ZNF536, ZNF608, ZNF721, ZNF804A, ZNF804B, ZWINT
